Source: Rummagene, which extracts columns of genes from supplementary tables. Genes are given as human symbols even where the study used another organism, and not in the table's order.

Genes (21): MBTPS2 PHLDB1 P3H1 CCDC134 COL1A1 PPIB MESD BMP1 TENT5A CREB3L1 SERPINF1 SERPINH1 CRTAP KDELR2 TMEM38B SPARC IFITM5 FKBP10 COL1A2 WNT1 SP7
Column: mmr-32-02-13582.nxml-Table_I-Gene

Paper: PMC12150011
